Gene lists read by software from the paper's tables and supplementary files (Rummagene). Names were converted to human gene symbols, whatever the organism studied; row order is not kept.

Genes (6): LRP5 KIF11 ZNF408 NDP CTNNB1 FZD4
Column: genes-13-00495.nxml--Gene
Caption: entire group of sequenced patients. These variants with their HGVS descriptions are listed in **Table 4**  Variants altering the primary amino acid sequence. For six of the seven FEVR genes sequenced (NDP, CTNNB1, KIF11, FZD4, LRP5, ZNF408), thirty-three variants were detected that alter the primary amino acid sequence. Only synonymous variants were found in TSPAN12. Seven new variants are noted, including a likely pathogenic Cys450Ter stop-gained variant in FZD4. Allele Frequency (AF %) was derived from GnomDB. Accession numbers in dbSNP and ClinVar are shown where available. Consequence categories were from ClinVar, except those listed in parentheses, which are the current determinations of the authorsCTNNB1FZD4KIF11LRP5LPR5NDPZNF408

Paper: PMC8953269
